Gene lists read by software from the paper's tables and supplementary files (Rummagene). Names were converted to human gene symbols, whatever the organism studied; row order is not kept.

Genes (337): ACTB, AKAP11, AKT1, ALG2, ANAPC4, ANKRD40, AQR, ARCN1, ARFRP1, ARGLU1, ARHGAP35, ARID1A, ARID2, ASH1L, ASH2L, ATP5F1A, ATP5MF, ATP5PO, ATP6V0C, ATR, BCAS2, BCL9L, BIRC5, BIRC6, BRAF, BRCA1, BRCA2, BRIP1, CAD, CAMTA1, CBFB, CCNA2, CCT2, CCT3, CCT4, CCT6A, CCT7, CCT8, CD58, CDC27, CDC5L, CDH1, CDK4, CIAO2B, CIP2A, CLTC, CNOT6, COPA, COPB1, COPS4, COPZ1, COX6B1, CRKL, CS, CSE1L, CTCF, DDB1, DDX42, DDX46, DENND4B, DHX15, DNM2, DSN1, DYNC1H1, ECD, EEF2, EFTUD2, EIF1, EIF2B5, EIF2S3, EIF3A, EIF3B, EIF3D, EIF3I, EIF4A3, ELP3, EP300, ERBB3, ERH, ETF1, FANCM, FARSA, FARSB, FEM1B, FLNA, FOXA1, GATA3, GEMIN5, GOLGA6L2, GRHL2, GRSF1, GTF3C4, H2AC13, H2AC19, H3C14, H4C11, H4C15, HAAO, HARS1, HEATR1, HNRNPA3, HNRNPC, HNRNPM, HNRNPU, HSPA9, HUWE1, IARS2, IGSF3, INTS10, IP6K2, IRX5, JAK1, KDM1A, KDM6A, KIF11, KMT2C, KMT2D, KPNB1, LIAS, LONP1, LRPPRC, LSM7, MAT2A, MCM5, MCM7, MDN1, MED1, MED14, METTL2A, MGRN1, MMS22L, MRPL22, MRPL27, MRPL3, MRPS21, MYC, NAA10, NAE1, NAP1L1, NAPA, NBPF10, NBPF12, NCAPG, NCBP2, NCOA3, NCOR2, NDUFA1, NDUFB10, NDUFV2, NEDD8, NELFB, NF2, NOP16, NOTCH2, NUP133, NUP205, NUP54, NUP93, NUP98, OGA, OGFR, PARD6B, PARP4, PCNA, PGAM1, PHB1, PHB2, PHC3, PHF5A, PIK3CB, PIK3R1, PKD1, PLK1, PNN, PNO1, POLE2, POLR1H, POLR2D, POLR2F, POLR2L, PPM1D, PPP1R15B, PPP4C, PRPF19, PRPF3, PRPF31, PRPF38B, PRPF8, PSMA3, PSMB2, PSMB5, PSMD1, PSMD11, PSMD7, PTPN11, PUF60, RACK1, RAD51C, RAF1, RAN, RANGAP1, RBM14-RBM4, RBM17, RBM42, RBM5, RBMX, RBX1, RESF1, RETREG3, REV3L, RIOK1, RMP64, RNF11, RNF113A, RNF19A, RNPS1, RPA1, RPL13A, RPL14, RPL15, RPL23A, RPL3, RPL30, RPL32, RPL35, RPL35A, RPL37, RPL5, RPL6, RPN2, RPP38, RPS12, RPS13, RPS14, RPS15A, RPS17, RPS19, RPS24, RPS3, RPS6, RPS7, RPS8, RPS9, RPSA, RRM1, RRP9, RUNX1, RUVBL1, RUVBL2, SAP130, SARNP, SART3, SASS6, SBNO1, SCAF11, SEC61A1, SEH1L, SETD1A, SETD2, SF3A1, SF3A2, SF3B1, SF3B3, SF3B5, SFPQ, SKA2, SKP2, SLC25A19, SLC25A24, SLC3A2, SLC7A6OS, SLIRP, SMAD4, SMARCB1, SMARCC2, SMARCD1, SMC1A, SMC2, SMC3, SMG1, SMU1, SNRNP25, SNRNP40, SNRPD1, SNU13, SOD2, SOS1, SOX15, SPDEF, SRCAP, SREK1, SRSF1, SRSF2, SRSF3, STIL, SUMO2, SUPT16H, SUPT5H, SUPV3L1, TBL1XR1, TCP1, TFAM, TFAP2C, THOC7, TIMMDC1, TM9SF3, TMBIM4, TNPO2, TP53, TP53BP1, TRPS1, TUBA1B, TUBA1C, TUBGCP2, TUFM, TUG1, U2AF1, UBE2I, UBE2L3, UQCR10, USP28, VCP, WASF2, WDR1, WDR12, WDR43, WDR6, WDTC1, XPO1, XRCC2, XRCC5, YAP1, ZFX, ZNF207, ZNF700, ZNF721, ZUP1
Column: 12943_2024_2021_MOESM2_ESM.xlsx-ScreenHits_MCF7_Unfiltered-Supplementary_Table_S2_CRISPR-Cas13d_screen_hits

Genes (309): ACTB, AKT1, ALG2, ANAPC4, ANP32E, AQR, ARCN1, ARFRP1, ARGLU1, ARHGAP35, ARID1A, ARL4D, ASH2L, ATP5F1A, ATP6V0C, B2M, BCAS2, BCL9L, BIRC5, BIRC6, BOP1, BRAF, BRIP1, BRPF3, CAD, CAPN2, CAPZB, CBFB, CCAR1, CCNA2, CCT2, CCT3, CCT4, CCT6A, CCT7, CCT8, CD58, CDC27, CDC40, CDC45, CDC5L, CHD4, CHP1, CIP2A, CLTC, COPA, COPB1, COPS4, CPSF4, CRKL, CSE1L, CTCF, DDB1, DDX27, DDX42, DDX46, DHX15, DSN1, DYNC1H1, ECD, EEF2, EFTUD2, EGFR, EIF1, EIF2B4, EIF2B5, EIF2S3, EIF3A, EIF3B, EIF3D, EIF3H, EIF3I, EIF4A3, ELP3, EP300, ERH, ETF1, EVPL, EXOSC10, FARSA, FARSB, FEM1B, FLNA, FLNB, FTSJ3, GEMIN5, GOLGA6L4, GRSF1, GSPT1, GTF3C4, H2AC13, H2AC19, H2AX, H3C14, H4C11, H4C15, HARS1, HEATR1, HJURP, HLA-A, HNRNPA3, HNRNPC, HNRNPM, HNRNPU, HRAS, HSPA9, HUWE1, IARS2, IFNGR2, INHBA, INTS10, INTS9, KDM1A, KIF11, KPNB1, LONP1, LRPPRC, LRRC8A, LSM4, LSM7, MAT2A, MCM5, MCM7, MDN1, MED1, MED14, METTL2A, MTOR, MYC, NAA10, NAP1L1, NBPF10, NBPF12, NCAPG, NCBP2, NCOR2, NDOR1, NDUFA1, NELFB, NFS1, NIP7, NLE1, NOP16, NOTCH2, NUDT21, NUP133, NUP205, NUP54, NUP93, NUP98, OGA, OGDH, OGFR, OSGEP, PARD6B, PBRM1, PGAM1, PHB2, PHF5A, PHLDA1, PIK3CB, PLK1, PNN, PNO1, POLE, POLE2, POLR1H, POLR2D, POLR2F, POLR2L, POLR3A, PPP1CB, PPP1R15B, PRPF19, PRPF3, PRPF38A, PRPF38B, PRPF8, PSMA3, PSMB2, PSMB3, PSMB7, PSMD1, PSMD11, PSMD7, PTPN11, PUF60, RACK1, RAD51C, RAN, RANGAP1, RBM14-RBM4, RBM42, RBM5, RBMX, RBX1, RESF1, REV3L, RIOK1, RNF19A, RNF20, RPA1, RPF2, RPL10A, RPL13A, RPL14, RPL15, RPL17, RPL23A, RPL26, RPL3, RPL31, RPL32, RPL35, RPL35A, RPL36, RPL37, RPL6, RPN2, RPP38, RPS10-NUDT3, RPS12, RPS13, RPS14, RPS19, RPS24, RPS3, RPS5, RPS9, RPSA, RRM1, RUNX1, SAP130, SASS6, SBNO1, SEC61A1, SEH1L, SETD1A, SETD2, SF3A1, SF3B1, SF3B3, SF3B5, SFPQ, SKA2, SKP2, SLC25A24, SLC3A2, SLC7A6OS, SMAD4, SMARCB1, SMC1A, SMC2, SMC3, SMG1, SMU1, SNRNP200, SNRPD1, SNRPD2, SOD2, SPC24, SRCAP, SREK1, SRSF1, SRSF2, SRSF3, SSU72, STIL, SUMO2, SUPT5H, SUPT6H, SUPV3L1, TAP2, TBCC, TBL1XR1, TCP1, TFAM, TGFB2, TM9SF3, TNPO2, TP53, TRAPPC8, TTF1, TUBA1B, TUBA1C, TUBGCP2, TUG1, U2AF1, U2AF2, UBE2C, UBE2L3, UQCR10, URGCP-MRPS24, USP39, VCP, VPS4A, WASF2, WDR1, WDR12, WDR43, XPO1, XRCC2, YAP1, YBX1, YKT6, ZFX, ZNF207, ZNF384, ZNF700
Column: 12943_2024_2021_MOESM2_ESM.xlsx-ScreenHits_MDAMB231_Unfiltered-Supplementary_Table_S2_CRISPR-Cas13d_screen_hits

Genes (297): ABCB7, ACTB, AFG2A, AKT1, ALG2, ANAPC4, AQR, ARCN1, ARFRP1, ARHGAP35, ARID1A, ARID2, ARL4D, ASH1L, ASH2L, ATN1, ATP5F1A, ATP6V0C, B2M, BCAS2, BCL9L, BOP1, BRCA2, CAD, CAPN2, CAPZB, CASP8, CCNA2, CCT2, CCT3, CCT4, CCT6A, CCT7, CCT8, CDC27, CDC40, CDC5L, CDH1, CHD4, CIP2A, CLTC, COPA, COPB1, COPS4, COX6B1, CPSF4, CRKL, CSE1L, CSTF1, CTCF, DDB1, DDX27, DDX42, DDX46, DDX51, DET1, DHX15, DLG5, DNM2, DSN1, DYNC1H1, ECD, EEF2, EFTUD2, EGFR, EIF2B2, EIF2B4, EIF2B5, EIF2S3, EIF3A, EIF3B, EIF3D, EIF3F, EIF3G, EIF3H, EIF3I, EIF4A3, ELP3, EP300, ERBB2, ERH, ETF1, EXOSC10, FARSA, FARSB, FEM1B, FLNA, FLNB, FOXA1, FTSJ3, GEMIN5, GOLGA6L4, GRHL2, GRSF1, GSPT1, GTF3C4, H2AC13, H2AC19, H3C14, H4C11, H4C15, HARS1, HEATR1, HJURP, HNRNPA3, HNRNPC, HNRNPM, HNRNPU, HRAS, HSPA9, HSPE1, HUWE1, IARS2, IFNGR2, INHBA, INTS10, INTS9, ITGB4, KIF11, KMT2D, KPNB1, LARS2, LONP1, LRPPRC, LRRC8A, LSM4, LSM7, MAD2L1, MAP3K4, MAT2A, MCM5, MCM7, MDN1, MED1, MED14, MTOR, MYC, NAP1L1, NARS2, NBPF10, NBPF12, NCAPG, NCOA3, NDUFA1, NDUFAF5, NELFB, NFS1, NLE1, NOTCH2, NUDT21, NUP133, NUP205, NUP54, NUP93, NXF1, OGFR, OSGEP, PBRM1, PCNA, PHB2, PHF5A, PHLDA1, PIK3CA, PLK1, PNN, PNO1, POLE, POLE2, POLR1H, POLR2B, POLR2D, POLR2F, POLR2I, POLR2L, POP5, PPP1CB, PPP1R15B, PPP4C, PRPF19, PRPF3, PRPF31, PRPF38A, PRPF8, PSMB2, PSMB3, PSMD1, PSMD11, PTCD3, PTHLH, PTPN11, PUF60, RACK1, RAN, RANGAP1, RBM14-RBM4, RBM42, RBM5, RBMX, RBX1, RESF1, RFC5, RIOK1, RMP64, RNF11, RNF20, RPA1, RPF2, RPL13A, RPL14, RPL15, RPL17, RPL23A, RPL26, RPL3, RPL30, RPL37, RPL5, RPN2, RPP38, RPS12, RPS19, RPS27A, RPS3, RPS6KA1, RPS9, RPSA, RPTOR, RRM1, RRP9, RUNX1, SAP130, SART3, SASS6, SBNO1, SCAF11, SEC61A1, SEH1L, SETD1A, SETD2, SF3A1, SF3B1, SF3B3, SF3B5, SFPQ, SKP2, SLC3A2, SMAD4, SMARCB1, SMC1A, SMC2, SMC3, SMG1, SMU1, SNRNP200, SNRPD1, SNRPD2, SOS1, SREK1, SRSF1, SRSF2, SRSF3, STIL, SUMO2, SUPT5H, SUPT6H, SUPV3L1, TBL1XR1, TCP1, TERT, TFAM, TGFB2, TIMMDC1, TNPO2, TUBA1B, TUBGCP2, TUFM, TUG1, U2AF1, U2AF2, UPF1, UQCR10, UQCRC1, URGCP-MRPS24, USP39, VCP, WASF2, WDR1, WDR12, WDR43, XPO1, XRCC2, XRCC5, XRCC6, YAP1, YBX1, ZFX, ZNF207
Column: 12943_2024_2021_MOESM2_ESM.xlsx-ScreenHits_VIMLA2_Unfiltered-Supplementary_Table_S2_CRISPR-Cas13d_screen_hits

Genes (90): AKAP11, ARFRP1, ATP5MF, ATP5PO, ATR, BIRC5, BRCA1, CCNA2, CCT3, CCT4, CDC5L, CDH1, CDK4, CIP2A, DDB1, DSN1, EFTUD2, EIF1AX, EIF3B, FANCM, FARSB, FBH1, FOXA1, FOXRED1, FRMD4A, FTSJ3, GATA3, GEMIN5, GSPT1, GTF3C4, HNRNPC, HNRNPM, HS6ST1, KDM1A, KMT2D, LSM7, MAT2A, NAA10, NAP1L1, NCOA3, NDUFA1, NDUFB10, NELFB, NOP16, PARD6B, PARP4, PGAM1, PHF5A, POLR2B, PPP1R15B, PSMA3, PSMB5, PSMC6, PSMD7, RACK1, RAD51C, RAN, RBM17, RBM5, RETREG3, RNF11, RNF113A, RNF19A, RPL12, RPL18A, RPL23A, RPL3, RPL35, RPL35A, RPL5, RPL6, RPS12, RPS14, RPS15A, RPS19, RPS6, RPS8, RRP9, RUNX1, SETD1A, SF3A2, SF3B5, SMC3, SMU1, SNRNP40, TBCC, TCP1, TFAP2C, UBE2C, ZNF207
Column: 12943_2024_2021_MOESM2_ESM.xlsx-ScreenHits_MCF7_Filtered-Supplementary_Table_S2_CRISPR-Cas13d_screen_hits

Genes (103): AKAP11, ARFRP1, ARGLU1, ARL4D, ATM, BIRC5, CCNA2, CCT3, CCT4, CCT6A, CDC5L, CHMP2A, CIP2A, COPZ1, DDB1, DDX18, DHX15, DSN1, EIF1AX, EIF3A, EIF3B, FARSB, FASTKD5, FOXRED1, FRMD4A, FTSJ3, GEMIN5, GSPT1, GTF3C4, H2AC13, HNRNPM, HUWE1, KTI12, LSM7, MARS2, MAT2A, MYC, NAA10, NAE1, NAP1L1, NCAPG, NCKAP1L, NCOR2, NDUFA1, NDUFS8, NELFB, PARD6B, PARP4, PGAM1, PHF5A, POLR2B, PPP1R15B, PRPF38A, PSMA3, PSMB5, PSMC6, PSMD7, RACK1, RAN, RBM5, RBX1, RMP64, RNF113A, RNF19A, RPL10A, RPL12, RPL18, RPL18A, RPL23A, RPL24, RPL35, RPL35A, RPL36, RPL5, RPL6, RPS14, RPS15A, RPS19, RPS24, RPS27, RPS4X, RPS6, RRP9, RUNX1, SETD1A, SF3A2, SF3B5, SKIC8, SMC3, SMU1, SNRPD2, SRCAP, SRFBP1, SSU72, TBCC, TCP1, TFAP2C, TIMM13, TOP1MT, U2AF2, UBE2C, VCPIP1, ZNF207
Column: 12943_2024_2021_MOESM2_ESM.xlsx-ScreenHits_MDAMB231_Filtered-Supplementary_Table_S2_CRISPR-Cas13d_screen_hits

Genes (87): AKAP11, ARFRP1, ARL4D, ATP5MF, BIRC5, CCNA2, CCT3, CCT4, CDC5L, CDH1, CFAP184, COX5A, DDB1, DHX15, DSN1, EIF1AX, EIF3B, FARSB, FASTKD5, FTSJ3, GEMIN5, GSPT1, GTF3C4, H2AC13, HNRNPC, HNRNPM, HS6ST1, KARS1, KMT2D, KRAS, KTI12, LSM6, LSM7, MARS2, MAT2A, MYC, NAA10, NAP1L1, NDUFA1, NELFB, PGAM1, PHF5A, PPP1R15B, PRPF38A, PSMA3, PSMC6, PSMD7, PTHLH, RACK1, RAN, RNF113A, RPL18, RPL18A, RPL23A, RPL35, RPL35A, RPL4, RPL5, RPS14, RPS15, RPS15A, RPS19, RPS26, RPS27, RPS5, RPS6, RPS8, RRP9, RUNX1, SETD1A, SF3A2, SF3B5, SMC3, SNRPD1, SRFBP1, SSU72, TBCC, TCP1, TERT, TFAP2C, TIMM13, U2AF2, UBE2C, UPF1, WDR43, WNT9A, ZNF207
Column: 12943_2024_2021_MOESM2_ESM.xlsx-ScreenHits_VIMLA2_Filtered-Supplementary_Table_S2_CRISPR-Cas13d_screen_hits

Genes (19): ELAVL1, ESRP2, GRSF1, HNRNPA0, HNRNPA1, HNRNPA2B1, HNRNPA3, HNRNPH1, HNRNPH2, HNRNPL, HNRNPLL, MATR3, MSI2, NCOA5, PURB, RAN, RPA1, YLPM1, ZNF346
Column: 12943_2024_2021_MOESM3_ESM.xlsx-Summarized_Results-Unnamed_2

Genes (84): ADAR, ADARB1, ATXN2, CNBP, CPSF1, CPSF2, CPSF3, CSTF1, CSTF2, DAZAP1, DHX36, DHX9, DICER1, EIF2AK2, ELAVL1, ESRP1, ESRP2, FAM120A, FAM120C, FUBP1, GRSF1, HLTF, HNRNPA0, HNRNPA1, HNRNPA2B1, HNRNPA3, HNRNPAB, HNRNPD, HNRNPDL, HNRNPF, HNRNPH1, HNRNPH2, HNRNPH3, HNRNPK, HNRNPL, HNRNPLL, HNRNPR, HNRNPU, HNRNPUL2, IFIT5, IGF2BP2, KHDRBS1, KHSRP, LOC102724594, MATR3, MSI2, NCOA5, NONO, NXF1, PABPN1, PCBP2, PRKRA, PRMT1, PTBP1, PTBP2, PTBP3, PURA, PURB, RACK1, RAN, RBM47, RBMX, RPA1, RPA2, RTCA, SF1, SFPQ, SRSF9, STAU1, STAU2, STRBP, SYNCRIP, TARBP2, TCERG1, TFG, TIAL1, TUBGCP2, U2AF2, XRN2, YLPM1, ZC3H7A, ZC3H7B, ZFR, ZNF346
Column: 12943_2024_2021_MOESM3_ESM.xlsx-Experiment1_KILR_vs_LacZ-Unnamed_2

Genes (87): AARS1, ADAR, ADARB1, ALDOA, CAD, CELF1, CKMT1B, CNBP, CPSF2, CPSF3, CPSF4, CSTF1, CSTF2T, CSTF3, DAZAP1, DHX9, DICER1, EEF2, EIF2AK2, ELAVL1, EPPK1, ESRP1, ESRP2, FAM120A, FAM120C, FASN, FIP1L1, FLNA, FUBP1, FUBP3, GRSF1, HLTF, HNRNPA0, HNRNPA1, HNRNPA2B1, HNRNPA3, HNRNPAB, HNRNPD, HNRNPDL, HNRNPF, HNRNPH1, HNRNPH2, HNRNPL, HNRNPLL, HNRNPM, HNRNPR, HNRNPU, HNRNPUL2, HSP90AA1, HSP90AB1, HSP90B1, IGF2BP2, KHDRBS1, KHSRP, LOC102724594, MATR3, MBNL1, MSI2, MTHFD1, NCOA5, PABPN1, PKM, PRKRA, PTBP2, PTBP3, PUM2, PURA, PURB, RAN, RBMX, RPA1, SF1, SYNCRIP, TARBP2, TARDBP, TIAL1, TKT, TRIM33, U2AF2, UQCRC1, WDR33, XRN2, YLPM1, ZC3H7A, ZC3H7B, ZFR, ZNF346
Column: 12943_2024_2021_MOESM3_ESM.xlsx-Experiment2_KILR_vs_LacZ-Unnamed_2

Genes (127): AKT1, ANP32E, ARGLU1, ARID5A, ARL8A, ATXN1L, BCAS1, BCAS3, BNIPL, BOP1, BRIP1, C1orf56, CABIN1, CAD, CD79B, CDC25B, CDK2AP2, CHMP1A, CHP1, CNIH2, CPSF4, CS, CWC25, CYP24A1, DCPS, DET1, DLD, DOK5, DPP3, EPX, ESR1, EVPL, FEM1B, FLG2, FOXA1, FOXM1, FOXRED1, GABPB2, GATA3, GRHL2, GRSF1, H3-3B, IGSF3, IRX5, IST1, KATNB1, KCNRG, KDM6A, KDSR, LIPT1, LPO, LRRC8A, MED1, METTL2A, MPO, MRPL23, MRPL27, MRPL3, MRPL34, MRPL54, MRPS12, MRPS23, MRPS31, NCOA3, NDUFA1, NDUFA2, NDUFA6, NDUFAF3, NDUFAF5, NDUFAF8, NDUFB8, NDUFB9, NDUFS8, NDUFV2, OGA, PARD6B, PCSK7, PHC3, PHF12, PIAS3, PKD1, PPM1D, PPP1R15B, PRDM12, PREX1, PROCA1, RAB25, RBM42, REV3L, RFX5, RNF19A, RNF20, RPAIN, SAP130, SASS6, SLC25A19, SLC25A24, SLC29A4, SLC3A2, SMARCB1, SMARCD1, SNRNP40, SOAT2, SPDEF, SREK1, STIL, STX4, TAMALIN, TEN1, TFAP2C, THBS3, THEM4, TIMMDC1, TLCD1, TMEM94, TNPO2, TOP1MT, TRPS1, TUFM, UBE2C, UQCR10, UXS1, WASF2, ZNF415, ZNF573, ZNF665, ZNHIT2
Column: 12943_2024_2021_MOESM4_ESM.xlsx-Gene_targets-Unnamed_3

Genes (601): AANAT, ABCB7, ABCC2, ACTB, ACTL6A, AFG2A, AKT1, ALG2, ALKBH2, ANAPC4, ANKRD40, ANP32E, AQR, ARCN1, ARFRP1, ARGLU1, ARHGAP4, ARL4D, ARL8A, ASH2L, ATP5F1A, ATP5MF, ATP5PO, ATP6V0C, AURKAIP1, BATF, BCAS2, BICDL2, BIRC5, BOLA2B, BRF1, BRIX1, CABP1, CAD, CAPN2, CAPZB, CCAR1, CCDC184, CCDC28A, CCM2, CCNA2, CCT2, CCT3, CCT4, CCT6A, CCT7, CCT8, CD79B, CDC20, CDC27, CDC40, CDC45, CDC5L, CDC7, CDK4, CDSN, CENATAC, CFAP184, CFAP298, CHD4, CHMP2A, CHMP6, CHORDC1, CIAO1, CIAO2B, CIMIP5, CIP2A, CLEC6A, CLTC, CLYBL, CNOT6, COL26A1, COPA, COPB1, COPS2, COPS4, COPS6, COPS8, COPZ1, CORO7, CORT, COX5A, COX6B1, COX8C, CPA4, CPSF4, CPXM1, CRCP, CRKL, CSE1L, CSF3, CSTF1, CTDNEP1, CTDP1, CTDSP1, CWC25, DCPS, DDB1, DDX18, DDX20, DDX27, DDX42, DDX46, DDX49, DDX51, DGCR6, DHDDS, DHX15, DHX36, DLG5, DNAI3, DNM1L, DNM2, DSN1, DUT, DYNC1H1, DYNC1I2, ECD, EEF2, EFTUD2, EIF1, EIF1AX, EIF2B2, EIF2B4, EIF2B5, EIF2S2, EIF2S3, EIF3A, EIF3B, EIF3D, EIF3F, EIF3G, EIF3H, EIF3I, EIF4A3, ELP3, ELP6, EMC4, ERGIC2, ERH, ESR1, ETF1, EXOSC10, F2, FARSA, FARSB, FASTKD5, FCF1, FDX2, FKBP1A, FOXA1, FTSJ3, GABPB2, GABRG2, GAPDH, GAR1, GAS1, GATA3, GEMIN5, GFER, GFUS, GGTLC2, GINS2, GINS3, GNB1L, GNL3, GOLGA6L1, GOLGA6L10, GOLGA6L4, GOSR2, GPR78, GRHL2, GRN, GRPEL1, GSPT1, GTF3C4, GTPBP8, GZMA, H2AC13, H3C14, H4C11, H4C15, HAAO, HARS1, HAUS2, HAUS3, HEATR1, HINFP, HJURP, HNRNPA3, HNRNPC, HNRNPK, HNRNPM, HNRNPU, HSPA9, HSPE1, HUS1, HUWE1, HYOU1, IARS2, INHBA, INTS10, INTS9, IP6K2, ISCA2, IST1, KARS1, KCNJ1, KCNRG, KDM1A, KIF11, KMT2D, KPNB1, KTI12, LARS2, LIAS, LINGO4, LOC102724594, LONP1, LPCAT3, LRFN2, LRPPRC, LSM11, LSM4, LSM6, LSM7, MAD2L1, MARS2, MAT2A, MATN2, MC1R, MCM5, MCM7, MDN1, MED14, METTL1, MGRN1, MLLT11, MLLT3, MMS22L, MRPL22, MRPL23, MRPL4, MRPS12, MRPS21, MRPS31, MSANTD4, MT3, MYC, NAA10, NAA38, NAA50, NACA, NAE1, NAPA, NAPG, NARS2, NAXE, NBPF1, NCAPG, NCBP2, NCKAP1L, NDOR1, NDUFAF5, NDUFB10, NEDD8, NELFB, NFS1, NFYB, NIP7, NLE1, NOP16, NPL, NPY4R, NUDT21, NUP133, NUP205, NUP54, NUP93, NUP98, NXF1, OGDH, OSGEP, PABPN1, PAQR7, PCF11, PCNA, PDCD2, PDE4DIP, PDX1, PDYN, PECAM1, PFDN2, PGAM1, PGBD2, PHB1, PHB2, PHC3, PHF12, PHF5A, PKD1L3, PLK1, PNN, PNO1, POLE2, POLR1H, POLR2B, POLR2D, POLR2F, POLR2I, POLR2K, POLR2L, POLR3A, POLR3H, POLR3K, PON3, POP5, PPIAL4F, PPM1D, PPP1CB, PPP2R1A, PPP4C, PRDX2, PREX1, PRPF19, PRPF3, PRPF31, PRPF38A, PRPF38B, PRPF8, PRUNE1, PSMA1, PSMA2, PSMA3, PSMA6, PSMB2, PSMB3, PSMB5, PSMB7, PSMC1, PSMC2, PSMC4, PSMC6, PSMD1, PSMD11, PSMD7, PTCD3, PTPN11, PTPN23, PUF60, PYURF, QARS1, RAB25, RAB33B, RAB6C, RACK1, RAN, RANGAP1, RBM14-RBM4, RBM17, RBX1, RCC1, RCHY1, RETREG3, RFC5, RFX5, RIOK1, RMP64, RNF11, RNF113A, RNF19A, RNPS1, RPA1, RPA2, RPF2, RPL10A, RPL11, RPL12, RPL13, RPL13A, RPL14, RPL15, RPL17, RPL18, RPL18A, RPL19, RPL21, RPL23, RPL23A, RPL24, RPL26, RPL27, RPL3, RPL30, RPL31, RPL32, RPL34, RPL35, RPL35A, RPL36, RPL37, RPL37A, RPL38, RPL4, RPL5, RPL6, RPL7, RPL7A, RPLP0, RPLP2, RPN2, RPP38, RPS10-NUDT3, RPS11, RPS12, RPS13, RPS14, RPS15, RPS15A, RPS17, RPS18, RPS19, RPS20, RPS21, RPS24, RPS26, RPS27, RPS27A, RPS28, RPS3, RPS3A, RPS4X, RPS5, RPS6, RPS7, RPS8, RPS9, RPSA, RPTOR, RRM1, RRP9, RUFY4, RUVBL1, RUVBL2, SAP130, SAP18, SARNP, SARS1, SARS2, SART3, SBNO1, SEC61A1, SEH1L, SELE, SEM1, SETD1A, SF1, SF3A1, SF3A2, SF3B1, SF3B2, SF3B3, SF3B4, SF3B5, SFPQ, SFT2D3, SHPRH, SKA2, SKIC8, SKP2, SLC25A19, SLC25A20, SLC27A1, SLC29A4, SLC7A6OS, SLIRP, SMARCB1, SMC1A, SMC2, SMC3, SMCHD1, SMG1, SMIM5, SMNDC1, SMU1, SNAPC2, SNCAIP, SNRNP200, SNRNP25, SNRNP27, SNRPD1, SNRPD2, SNRPF, SNU13, SNUPN, SNURF, SNW1, SOX15, SPATS1, SPC24, SPDEF, SPSB1, SRCAP, SRFBP1, SRSF1, SRSF2, SRSF3, SS18L2, SSBP1, SSU72, STIL, STX4, SULT1A4, SUMO2, SUPT16H, SUPT5H, SUPT6H, SUPV3L1, SYCP1, TAF4B, TAF8, TBCA, TBCC, TBX4, TCP1, TEX19, TFAP2C, TFIP11, TGFB2, THAP1, THOC7, TIMM10, TIMM13, TIPE2, TLR10, TM9SF3, TMX2, TOMM5, TOP1MT, TRAPPC1, TRAPPC4, TRAPPC8, TRPS1, TTF1, TTYH2, TUBA1B, TUBA1C, TUBB1, TUBG1, TUBGCP2, TUBGCP3, TUFM, TXN, U2AF1, U2AF2, UBE2I, UBE2L3, UBE2M, UBL5, UFD1, UGT2B10, UPF1, UPRT, UQCRC1, UQCRFS1, URGCP-MRPS24, UROD, USP17L15, USP28, USP39, UXT, VCP, VCPIP1, VMA12, VPS25, VPS28, VPS4A, VTA1, WASHC1, WDR1, WDR12, WDR24, WDR43, WDR6, WDR74, XAB2, XPNPEP3, XPO1, YBX1, YKT6, YY1, ZFX, ZNF157, ZNF177, ZNF207, ZNF445, ZNF492, ZNF700, ZNF721, ZNHIT2, ZUP1
Column: 12943_2024_2021_MOESM4_ESM.xlsx-Gene_targets-Unnamed_4

Genes (10): DDX3Y, EIF1AY, KDM5D, PCDH11Y, PRY, RPS4Y1, SRY, USP9Y, UTY, ZFY
Column: 12943_2024_2021_MOESM4_ESM.xlsx-Gene_targets-Unnamed_5

Genes (935): AANAT, ABCA2, ABCB10, ABCB7, ABCC2, ACTB, ACTL6A, ACTN2, ADCY3, AFG2A, AHDC1, AKAP11, AKT1, AKT3, ALG2, ALKBH2, ANAPC4, ANK2, ANKRD40, ANP32E, AOAH, APC, APLNR, AQR, ARCN1, ARFRP1, ARGLU1, ARHGAP35, ARHGAP4, ARID1A, ARID2, ARID5A, ARL4D, ARL8A, ART5, ASAH2B, ASB10, ASH1L, ASH2L, ATM, ATN1, ATP5F1A, ATP5MF, ATP5PO, ATP6V0C, ATR, ATXN1L, AURKAIP1, B2M, B4GALNT1, BATF, BBS1, BCAS1, BCAS2, BCAS3, BCL6B, BCL9L, BCR, BICDL2, BIRC5, BIRC6, BNIPL, BOLA2B, BOP1, BRAF, BRCA1, BRCA2, BRF1, BRIP1, BRIX1, BRPF3, BTNL8, C1QTNF5, C1orf56, C9orf43, CABIN1, CABP1, CACNA1A, CACNA1B, CACNA1C, CACNA1E, CAD, CAMTA1, CAPN2, CAPZB, CASP8, CBFB, CCAR1, CCDC184, CCDC28A, CCM2, CCNA2, CCT2, CCT3, CCT4, CCT6A, CCT7, CCT8, CD274, CD58, CD79B, CDC20, CDC25A, CDC25B, CDC27, CDC40, CDC42BPG, CDC45, CDC5L, CDC7, CDH1, CDK2AP2, CDK4, CDKN2A, CDSN, CELA1, CENATAC, CFAP184, CFAP298, CHD4, CHEK1, CHEK2, CHMP1A, CHMP2A, CHMP6, CHORDC1, CHP1, CIAO1, CIAO2B, CIMIP5, CIP2A, CLEC6A, CLTC, CLYBL, CNIH2, CNOT6, COL26A1, COL4A2, COPA, COPB1, COPS2, COPS4, COPS6, COPS8, COPZ1, CORO7, CORT, COX5A, COX6B1, COX8C, CPA4, CPSF4, CPXM1, CRCP, CRKL, CS, CSE1L, CSF3, CSTF1, CTCF, CTDNEP1, CTDP1, CTDSP1, CTLA4, CWC25, CYP24A1, DCHS1, DCPS, DDB1, DDX11, DDX18, DDX20, DDX27, DDX3Y, DDX42, DDX46, DDX49, DDX51, DENND4B, DET1, DGCR6, DHDDS, DHX15, DHX36, DLD, DLG5, DNAH12, DNAH14, DNAI3, DNM1L, DNM2, DOK5, DPP3, DSN1, DSPP, DUT, DYNC1H1, DYNC1I2, ECD, EEF2, EFTUD2, EGFR, EIF1, EIF1AX, EIF1AY, EIF2B2, EIF2B4, EIF2B5, EIF2S2, EIF2S3, EIF3A, EIF3B, EIF3D, EIF3F, EIF3G, EIF3H, EIF3I, EIF4A3, ELP3, ELP6, EMC4, EP300, EPX, ERAP1, ERAP2, ERBB2, ERBB3, ERGIC2, ERH, ESR1, ETF1, EVPL, EXOSC10, F2, FAM13C, FANCC, FANCM, FARSA, FARSB, FASTKD5, FBH1, FBN1, FCF1, FDX2, FEM1B, FGFR2, FKBP1A, FLG, FLG2, FLNA, FLNB, FMN2, FOXA1, FOXM1, FOXRED1, FRG1, FRMD4A, FTSJ3, GABPB2, GABRG2, GAPDH, GAR1, GAS1, GATA3, GEMIN5, GFER, GFUS, GGTLC2, GINS2, GINS3, GNB1L, GNL3, GOLGA6L1, GOLGA6L10, GOLGA6L2, GOLGA6L4, GOSR2, GPR32, GPR78, GPRIN2, GRHL2, GRIA3, GRN, GRPEL1, GRSF1, GSPT1, GTF3C4, GTPBP8, GZMA, H2AC13, H2AX, H3-3B, H3C14, H4C11, H4C15, HAAO, HARS1, HAUS2, HAUS3, HEATR1, HECTD4, HINFP, HJURP, HLA-A, HLA-DRB1, HNRNPA3, HNRNPC, HNRNPK, HNRNPM, HNRNPU, HRAS, HRNR, HS6ST1, HSPA9, HSPE1, HUS1, HUWE1, HYOU1, IARS2, IFNGR1, IFNGR2, IGSF3, INHBA, INTS10, INTS9, IP6K2, IRF2, IRF8, IRX5, ISCA2, IST1, ITGB4, ITPKB, ITPR1, ITPR2, JAK1, JAK2, KARS1, KATNB1, KCNH1, KCNJ1, KCNN3, KCNRG, KDM1A, KDM5D, KDM6A, KDSR, KIF11, KMT2C, KMT2D, KPNB1, KRAS, KRT1, KRT78, KRT79, KRTAP5-1, KTI12, LAMA1, LARS2, LIAS, LINGO4, LIPT1, LOC102724594, LONP1, LPCAT3, LPO, LRFN2, LRP1, LRPPRC, LRRC8A, LRRK2, LSM11, LSM4, LSM6, LSM7, MAD2L1, MAP2K1, MAP2K4, MAP3K1, MAP3K4, MARS2, MAST1, MAT2A, MATN2, MC1R, MCF2L, MCM5, MCM7, MDC1, MDN1, MED1, MED14, MEF2A, METTL1, METTL2A, MGAM, MGRN1, MLLT11, MLLT3, MMEL1, MMS22L, MPO, MRE11, MRPL22, MRPL23, MRPL24, MRPL27, MRPL3, MRPL34, MRPL4, MRPL54, MRPS12, MRPS21, MRPS23, MRPS31, MSANTD4, MT3, MTOR, MTUS2, MYC, MYLK, NAA10, NAA38, NAA50, NACA, NAE1, NAP1L1, NAPA, NAPG, NARS2, NAXE, NBPF1, NBPF10, NBPF12, NCAPG, NCBP2, NCKAP1L, NCOA3, NCOR1, NCOR2, NDOR1, NDUFA1, NDUFA2, NDUFA6, NDUFAF3, NDUFAF5, NDUFAF8, NDUFB10, NDUFB8, NDUFB9, NDUFS8, NDUFV2, NEDD8, NELFB, NF1, NF2, NFS1, NFYB, NID1, NIP7, NLE1, NLRC5, NOP16, NOTCH2, NPL, NPY4R, NR1H2, NRK, NTHL1, NUDT21, NUP133, NUP205, NUP54, NUP93, NUP98, NXF1, OBSCN, OGA, OGDH, OGFR, OLFML2B, OR2T2, OR2T35, OR5P2, OR6C76, OSGEP, OTOF, PABPC3, PABPN1, PALB2, PAQR7, PARD3, PARD6B, PARP4, PBRM1, PCBP2, PCDH11X, PCDH11Y, PCDHA3, PCDHGA4, PCDHGB1, PCF11, PCNA, PCSK7, PDCD1, PDCD2, PDE3A, PDE4DIP, PDGFRB, PDX1, PDYN, PECAM1, PFDN2, PFKP, PGAM1, PGBD2, PGR, PHB1, PHB2, PHC3, PHF12, PHF5A, PHLDA1, PIAS3, PIK3CA, PIK3CB, PIK3CD, PIK3R1, PKD1, PKD1L3, PLCG2, PLK1, PNN, PNO1, POLE, POLE2, POLR1H, POLR2B, POLR2D, POLR2F, POLR2I, POLR2K, POLR2L, POLR3A, POLR3H, POLR3K, PON3, POP5, PPIAL4F, PPM1D, PPP1CB, PPP1R15B, PPP2R1A, PPP4C, PRDM12, PRDX2, PREX1, PRKCB, PRMT8, PROCA1, PRPF19, PRPF3, PRPF31, PRPF38A, PRPF38B, PRPF8, PRUNE1, PRY, PSMA1, PSMA2, PSMA3, PSMA6, PSMB2, PSMB3, PSMB5, PSMB7, PSMC1, PSMC2, PSMC4, PSMC6, PSMD1, PSMD11, PSMD7, PTCD3, PTEN, PTHLH, PTPN11, PTPN23, PUF60, PYURF, QARS1, RAB25, RAB33B, RAB6C, RACK1, RAD50, RAD51C, RAF1, RAN, RANGAP1, RB1, RBM14-RBM4, RBM17, RBM42, RBM5, RBMX, RBX1, RCC1, RCHY1, RECQL, RELN, RESF1, RETREG3, REV3L, RFC5, RFX5, RIOK1, RMP64, RNF11, RNF113A, RNF17, RNF19A, RNF20, RNPS1, ROCK2, RPA1, RPA2, RPAIN, RPF2, RPL10A, RPL11, RPL12, RPL13, RPL13A, RPL14, RPL15, RPL17, RPL18, RPL18A, RPL19, RPL21, RPL23, RPL23A, RPL24, RPL26, RPL27, RPL3, RPL30, RPL31, RPL32, RPL34, RPL35, RPL35A, RPL36, RPL37, RPL37A, RPL38, RPL4, RPL5, RPL6, RPL7, RPL7A, RPLP0, RPLP2, RPN2, RPP38, RPS10-NUDT3, RPS11, RPS12, RPS13, RPS14, RPS15, RPS15A, RPS17, RPS18, RPS19, RPS20, RPS21, RPS24, RPS26, RPS27, RPS27A, RPS28, RPS3, RPS3A, RPS4X, RPS4Y1, RPS5, RPS6, RPS6KA1, RPS7, RPS8, RPS9, RPSA, RPTOR, RRM1, RRP9, RUFY4, RUNX1, RUVBL1, RUVBL2, RYR2, RYR3, SAAL1, SAP130, SAP18, SARNP, SARS1, SARS2, SART3, SASS6, SBNO1, SCAF11, SDK2, SEC61A1, SEH1L, SELE, SELPLG, SEM1, SENP1, SEPTIN10, SETD1A, SETD2, SF1, SF3A1, SF3A2, SF3B1, SF3B2, SF3B3, SF3B4, SF3B5, SFPQ, SFT2D3, SH3PXD2A, SHPRH, SKA2, SKIC8, SKP2, SLC25A19, SLC25A20, SLC25A24, SLC27A1, SLC29A4, SLC38A10, SLC3A2, SLC7A6OS, SLIRP, SMAD4, SMARCB1, SMARCC2, SMARCD1, SMC1A, SMC2, SMC3, SMCHD1, SMG1, SMIM5, SMNDC1, SMU1, SNAPC2, SNCAIP, SNRNP200, SNRNP25, SNRNP27, SNRNP40, SNRPD1, SNRPD2, SNRPF, SNU13, SNUPN, SNURF, SNW1, SOAT2, SOS1, SOX15, SPATS1, SPC24, SPDEF, SPSB1, SRCAP, SREK1, SRFBP1, SRSF1, SRSF2, SRSF3, SRY, SS18L2, SSBP1, SSU72, STAT1, STAT6, STIL, STK11, STX4, SULT1A4, SUMO2, SUPT16H, SUPT5H, SUPT6H, SUPV3L1, SYCP1, TAF4B, TAF8, TAMALIN, TAP1, TAP2, TBCA, TBCC, TBL1XR1, TBX3, TBX4, TCP1, TEN1, TERT, TEX19, TFAM, TFAP2C, TFIP11, TGFB2, THAP1, THBS3, THEM4, THEM5, THOC7, TIMM10, TIMM13, TIMMDC1, TINCR, TIPE2, TLCD1, TLR10, TM9SF3, TMBIM4, TMEM94, TMTC2, TMX2, TNPO2, TOMM5, TOP1MT, TP53, TP53BP1, TPP2, TPRX1, TRAPPC1, TRAPPC4, TRAPPC8, TRPS1, TSC22D1, TTF1, TTN, TTYH2, TUBA1B, TUBA1C, TUBB1, TUBG1, TUBGCP2, TUBGCP3, TUFM, TUG1, TXN, U2AF1, U2AF2, UBE2C, UBE2I, UBE2L3, UBE2M, UBL5, UBXN11, UFD1, UGT2B10, UPF1, UPRT, UQCR10, UQCRC1, UQCRFS1, URGCP-MRPS24, UROD, USP17L15, USP28, USP36, USP39, USP9Y, UTY, UXS1, UXT, VCP, VCPIP1, VEZF1, VMA12, VPS25, VPS28, VPS4A, VTA1, VWF, WASF2, WASHC1, WASHC2A, WASHC2C, WDFY4, WDR1, WDR12, WDR24, WDR43, WDR6, WDR74, WDTC1, WNT9A, WRAP73, XAB2, XPNPEP3, XPO1, XRCC2, XRCC5, XRCC6, YAP1, YBX1, YKT6, YY1, ZFP36L1, ZFX, ZFY, ZNF157, ZNF177, ZNF207, ZNF302, ZNF384, ZNF415, ZNF445, ZNF492, ZNF573, ZNF665, ZNF700, ZNF721, ZNHIT2, ZUP1
Column: 12943_2024_2021_MOESM4_ESM.xlsx-crRNAs_before_filtering-Unnamed_3

Genes (707): AANAT, ABCA2, ABCB10, ABCB7, ABCC2, ACTL6A, ACTN2, ADCY3, AKAP11, AKT1, ANAPC4, ANK2, ANKRD40, AOAH, APC, APLNR, AQR, ARCN1, ARFRP1, ARGLU1, ARHGAP35, ARHGAP4, ARID2, ARID5A, ARL4D, ARL8A, ART5, ASAH2B, ASB10, ASH1L, ASH2L, ATM, ATP5MF, ATP5PO, ATP6V0C, ATXN1L, AURKAIP1, B4GALNT1, BBS1, BCAS1, BCAS3, BCL6B, BCR, BICDL2, BIRC5, BOP1, BRCA1, BRF1, BRIX1, BTNL8, C1orf56, C9orf43, CABIN1, CABP1, CACNA1B, CACNA1E, CAD, CAPN2, CAPZB, CASP8, CBFB, CCAR1, CCDC184, CCDC28A, CCM2, CCNA2, CCT2, CCT3, CCT4, CCT6A, CCT7, CCT8, CD274, CD58, CD79B, CDC20, CDC25A, CDC27, CDC40, CDC42BPG, CDC45, CDC5L, CDH1, CDK2AP2, CDK4, CDKN2A, CELA1, CFAP184, CHD4, CHEK2, CHMP1A, CHMP2A, CHMP6, CHP1, CIAO1, CIAO2B, CIMIP5, CIP2A, CLEC6A, CLTC, CLYBL, CNIH2, CNOT6, COL4A2, COPA, COPS2, COPS4, COPS6, COPS8, COPZ1, CORT, COX5A, COX6B1, CPA4, CPSF4, CPXM1, CRCP, CS, CSE1L, CSF3, CSTF1, CTDP1, CTDSP1, CYP24A1, DCHS1, DCPS, DDB1, DDX11, DDX18, DDX20, DDX3Y, DDX42, DDX46, DDX49, DET1, DHDDS, DHX15, DHX36, DLD, DNAH12, DNAH14, DNM1L, DNM2, DOK5, DPP3, DSN1, DUT, DYNC1H1, DYNC1I2, EEF2, EFTUD2, EGFR, EIF1, EIF1AX, EIF1AY, EIF2B2, EIF2S2, EIF2S3, EIF3A, EIF3B, EIF3D, EIF3G, EIF3H, EIF3I, EIF4A3, ELP3, ELP6, EMC4, EPX, ERBB2, ERBB3, ERGIC2, ERH, ESR1, ETF1, EXOSC10, F2, FAM13C, FANCC, FANCM, FARSA, FARSB, FASTKD5, FBH1, FBN1, FCF1, FGFR2, FLG, FLG2, FLNA, FLNB, FMN2, FOXA1, FOXM1, FOXRED1, FRMD4A, FTSJ3, GAPDH, GAR1, GAS1, GEMIN5, GFER, GINS2, GINS3, GNL3, GOSR2, GPR32, GPR78, GPRIN2, GRIA3, GRN, GRPEL1, GSPT1, GTF3C4, GTPBP8, GZMA, H2AC13, H2AX, H3-3B, HAAO, HARS1, HINFP, HLA-DRB1, HNRNPC, HNRNPK, HNRNPM, HNRNPU, HRNR, HS6ST1, HSPE1, HUS1, HUWE1, IARS2, INHBA, INTS10, INTS9, IP6K2, IRF2, IRF8, IRX5, ISCA2, IST1, ITGB4, ITPR2, JAK1, JAK2, KARS1, KATNB1, KCNJ1, KDM1A, KDSR, KMT2C, KMT2D, KPNB1, KRAS, KRT1, KRT78, KRT79, KTI12, LAMA1, LARS2, LINGO4, LIPT1, LONP1, LPCAT3, LPO, LRFN2, LRP1, LRPPRC, LRRC8A, LRRK2, LSM11, LSM4, LSM6, LSM7, MAD2L1, MAP2K1, MAP2K4, MAP3K1, MARS2, MAST1, MAT2A, MATN2, MCF2L, MCM5, MCM7, MED14, MEF2A, METTL1, MGRN1, MLLT11, MLLT3, MMS22L, MPO, MRE11, MRPL22, MRPL24, MRPL27, MRPL3, MRPL4, MRPL54, MRPS23, MRPS31, MSANTD4, MT3, MTOR, MTUS2, MYLK, NAA10, NAA38, NAA50, NACA, NAE1, NAP1L1, NAPA, NAPG, NAXE, NCAPG, NCBP2, NCKAP1L, NCOA3, NCOR1, NCOR2, NDOR1, NDUFA1, NDUFA2, NDUFAF3, NDUFAF5, NDUFAF8, NDUFB10, NDUFB8, NDUFB9, NDUFS8, NDUFV2, NELFB, NF1, NF2, NFS1, NFYB, NID1, NIP7, NLE1, NLRC5, NOP16, NPL, NR1H2, NRK, NTHL1, NUDT21, NUP133, NUP205, NUP54, NUP93, NUP98, NXF1, OGA, OGDH, OGFR, OLFML2B, OR6C76, OSGEP, PABPC3, PABPN1, PALB2, PAQR7, PARD3, PARD6B, PARP4, PBRM1, PCBP2, PCDHA3, PCDHGB1, PCF11, PCNA, PCSK7, PDCD2, PDE3A, PDE4DIP, PDGFRB, PDX1, PECAM1, PFDN2, PFKP, PGAM1, PGBD2, PGR, PHB1, PHC3, PHF12, PHF5A, PIAS3, PIK3CA, PIK3CB, PIK3R1, PKD1L3, PLCG2, PLK1, PNN, PNO1, POLE, POLR2B, POLR2D, POLR2F, POLR2K, POLR2L, POLR3A, POLR3H, POLR3K, PON3, PPP1CB, PPP1R15B, PPP2R1A, PRDM12, PRDX2, PREX1, PRKCB, PRMT8, PROCA1, PRPF3, PRPF38A, PRPF38B, PRUNE1, PRY, PSMA3, PSMA6, PSMB5, PSMB7, PSMC1, PSMC2, PSMC6, PSMD1, PSMD11, PSMD7, PTCD3, PTHLH, PTPN23, PYURF, QARS1, RAB25, RAB33B, RACK1, RAD51C, RAF1, RAN, RANGAP1, RB1, RBM14-RBM4, RBM17, RBM42, RBM5, RBMX, RBX1, RCC1, RCHY1, RECQL, RELN, RESF1, RETREG3, RFC5, RFX5, RIOK1, RMP64, RNF11, RNF113A, RNF19A, RNF20, RNPS1, ROCK2, RPA2, RPAIN, RPF2, RPL10A, RPL11, RPL12, RPL13, RPL14, RPL15, RPL17, RPL18, RPL18A, RPL21, RPL23, RPL23A, RPL24, RPL26, RPL27, RPL3, RPL30, RPL31, RPL32, RPL34, RPL35, RPL35A, RPL36, RPL37, RPL37A, RPL38, RPL4, RPL5, RPL6, RPL7, RPLP0, RPLP2, RPS10-NUDT3, RPS11, RPS12, RPS13, RPS14, RPS15, RPS15A, RPS19, RPS20, RPS21, RPS24, RPS26, RPS27, RPS27A, RPS28, RPS3, RPS3A, RPS4X, RPS4Y1, RPS5, RPS6, RPS7, RPS8, RPSA, RPTOR, RRP9, RUNX1, RUVBL1, RUVBL2, RYR2, SAAL1, SAP130, SAP18, SARNP, SARS1, SART3, SCAF11, SDK2, SEC61A1, SEH1L, SELE, SELPLG, SEM1, SENP1, SEPTIN10, SETD1A, SF1, SF3A1, SF3A2, SF3B2, SF3B3, SF3B4, SF3B5, SFPQ, SHPRH, SKA2, SKIC8, SLC25A19, SLC25A20, SLC27A1, SLC38A10, SLC3A2, SLC7A6OS, SLIRP, SMAD4, SMARCC2, SMARCD1, SMC2, SMC3, SMCHD1, SMIM5, SMNDC1, SMU1, SNAPC2, SNCAIP, SNRNP200, SNRNP25, SNRNP27, SNRNP40, SNRPD1, SNRPD2, SNRPF, SNU13, SNUPN, SNURF, SNW1, SOS1, SPATS1, SPC24, SRCAP, SRFBP1, SRSF1, SRSF3, SRY, SS18L2, SSU72, STAT1, STAT6, STK11, STX4, SUMO2, SUPT16H, SUPT6H, SUPV3L1, SYCP1, TAMALIN, TBCA, TBCC, TBL1XR1, TBX3, TBX4, TCP1, TEN1, TEX19, TFAM, TFAP2C, TFIP11, THAP1, THBS3, THEM4, THEM5, THOC7, TIMM10, TIMM13, TIMMDC1, TINCR, TIPE2, TLR10, TM9SF3, TMBIM4, TMEM94, TMX2, TNPO2, TOMM5, TOP1MT, TP53, TP53BP1, TPP2, TRAPPC1, TSC22D1, TTF1, TTN, TTYH2, TUBA1B, TUBB1, TUBG1, TUBGCP2, TUBGCP3, TUFM, TUG1, TXN, U2AF2, UBE2C, UBE2I, UBE2L3, UBE2M, UBL5, UBXN11, UFD1, UPF1, UPRT, UQCRC1, UQCRFS1, URGCP-MRPS24, UROD, USP28, USP36, USP39, UTY, UXS1, VCP, VCPIP1, VEZF1, VMA12, VPS25, VPS4A, WASF2, WASHC1, WDR1, WDR43, WDR6, WDR74, WNT9A, WRAP73, XAB2, XPNPEP3, XRCC5, XRCC6, YAP1, YBX1, YY1, ZFP36L1, ZFX, ZFY, ZNF157, ZNF207, ZNF302, ZNF384, ZNF445, ZNF492, ZNF573, ZNF665, ZNF700, ZNHIT2
Column: 12943_2024_2021_MOESM4_ESM.xlsx-crRNAs_after_filtering-Unnamed_3

Paper: PMC11094906
